Paper: PMC8967216
Source: Rummagene, which extracts columns of genes from supplementary tables. Genes are given as human symbols even where the study used another organism, and not in the table's order.

Column: NIHMS1783375-supplement-1783375_Sup_material.docx-1-Gene
Caption: of DNA methylation in DCI occurrence in aSAH patients, using a two-stage study design (**Fig S1**)  Additional file 1. Supplementary Methods. Supplementary Table S1–S7. Supplementary Figure S1–S6
Genes (7): KDM5A, KCNK9, PTN, DBF4B, PRSS54, ANGPT1, UBN1
